Paper: PMC12597204
Gene lists read by software from the paper's tables and supplementary files (Rummagene). Names were converted to human gene symbols, whatever the organism studied; row order is not kept.

Column: tp-14-10-2448.nxml-Table_1-Genes
Genes (18): ALDH1L1 UBE2C ALDOC LHX2 PVALB SLC1A6 CA8 PRL HEPACAM SLC32A1 SPHKAP HPCAL4 SOX11 TBR1 PCLAF HOXA10-HOXA9 KCNA5 VSNL1
